Paper: PMC11693667
Gene lists read by software from the paper's tables and supplementary files (Rummagene). Names were converted to human gene symbols, whatever the organism studied; row order is not kept.

Column: DataSheet1.pdf-35-V1D1
Genes (29): BATF2, CCL2, CCL8, CMPK2, CXCL10, EPSTI1, ETV7, EXOC3L1, HERC5, IFI35, IFI44L, IFI6, IFIT1, IFIT2, IFIT3, IFIT5, IRF7, ISG15, KDM4D, MT2A, MX1, OAS3, OASL, PML, RSAD2, RSPH9, SERPING1, SIGLEC1, XAF1

Column: DataSheet1.pdf-35-V1D7
Genes (8): BIRC5, CEP55, E2F8, ESCO2, MKI67, NCAPG, RRM2, TOP2A

Column: DataSheet1.pdf-36-V1D1
Genes (47): ANKRD22, APOL4, ATF3, BATF2, CALHM6, CCL2, CCL8, CD274, CMPK2, CXCL10, CXCL9, EPSTI1, ETV7, EXOC3L1, FCGR1A, GBP1, GBP4, GBP5, GRIN3A, HERC5, IDO1, IFI35, IFI44L, IFI6, IFIT1, IFIT2, IFIT3, ISG15, LAMP3, LAP3, MX1, OAS3, OASL, PARP14, PDCD1LG2, PML, RSAD2, SAMD4A, SEPTIN4, SERPING1, SIGLEC1, SLAMF8, SOCS1, STAT2, UBE2L6, USP18, WARS1

Column: DataSheet1.pdf-36-V1D7
Genes (40): BATF2, BIRC5, BUB1B, CCNB2, CDC20, CDC25A, CDC45, CDCA2, CDCA5, CDT1, CKAP2L, CMPK2, DIAPH3, DLGAP5, DTL, E2F8, ESPL1, ETV7, FOXM1, KCNK12, KIF18B, KIF20A, KIF4A, KIFC1, MCM10, MKI67, NCAPG, NEK2, OAS3, RRM2, RSAD2, SERPING1, SIGLEC1, TICRR, TK1, TOP2A, TPX2, TROAP, TYMS, UHRF1

Column: DataSheet1.pdf-36-V2D1
Genes (40): ACOD1, ANKRD22, APOL1, APOL4, ATF3, BATF2, BNIP5, CALHM6, CCL2, CD274, CMPK2, CXCL10, CXCL9, ETV7, FCGR1A, GBP1, GBP4, GBP5, GBP6, GRIN3A, IDO1, IFI35, IL31RA, LAMP3, LAP3, LHFPL2, MYOF, P2RY14, PARP14, PDCD1LG2, PSTPIP2, RMI2, SCARF1, SEPTIN4, SERPING1, SLAMF8, SOCS1, UBE2L6, VAMP5, WARS1

Column: DataSheet1.pdf-36-V2D7
Genes (46): BIRC5, BUB1B, CCNB2, CDC20, CDC25A, CDC45, CDC6, CDCA2, CDCA5, CDCA7, CDT1, CEP55, CKAP2L, DEPDC1, DLGAP5, DMC1, DTL, E2F8, ESPL1, EXO1, FOXM1, GINS2, GTSE1, KIF18B, KIF20A, KIF2C, KIF4A, KIFC1, MCM10, MELK, MKI67, NCAPG, NEK2, PBK, PIMREG, RAD54L, RRM2, SKA3, SPC25, TICRR, TK1, TOP2A, TPX2, TROAP, TYMS, UHRF1
